Paper: PMC11765683
Gene lists read by software from the paper's tables and supplementary files (Rummagene). Names were converted to human gene symbols, whatever the organism studied; row order is not kept.

Column: ijms-26-00799.nxml-Table_1-Gene
Genes (7): GAPDH PRDX1 PRDX2 PRDX3 PRDX6 TXNRD1 TXNRD2
